Paper: PMC7352712
Gene lists read by software from the paper's tables and supplementary files (Rummagene). Names were converted to human gene symbols, whatever the organism studied; row order is not kept.

Column: cancers-12-01363.nxml--Gene_Symbol
Caption: the ESM-1 mRNA level was most upregulated in RT-R-MDA-MB-231 cells than in MDA-MB-231 cells (**Table 1**)  Top 10 upregulated genes in RT-R-MDA-MB-231 compared to MDA-MB-231ESM1MMP1SEL1L3MAGEB2ALPK2LOC100134317PHGDHLOC284412PLCB4PLCH2
Genes (8): ESM1 MMP1 PHGDH ALPK2 PLCB4 MAGEB2 SEL1L3 PLCH2
